Paper: PMC13669654
Gene lists read by software from the paper's tables and supplementary files (Rummagene). Names were converted to human gene symbols, whatever the organism studied; row order is not kept.

Column: IJOG-2026-1407947-s001.docx-4-Gene; IJOG-2026-1407947-s001.docx-6-Gene
Genes (50): CENPF, KPNA2, PRR11, CDKN3, H2AX, KIF20A, PTTG1, DTYMK, TROAP, GTSE1, KIF22, CDC25B, ANP32E, NEK2, ANLN, CKAP5, DBF4, UBE2S, BIRC5, CCNB1, PHF19, MKI67, PLK1, TPX2, LBR, BUB3, ASPM, TACC3, CENPE, TOP2A, KIF2C, CKS2, PRC1, HMGB2, RANGAP1, CCNA2, CKAP2, CDCA3, CENPA, CCNB2, KIF14, RACGAP1, NUSAP1, DEPDC1, KIF11, UBE2T, LMNB1, HMMR, ECT2, HMGB3
